Paper: PMC3419811
Source: Rummagene, which extracts columns of genes from supplementary tables. Genes are given as human symbols even where the study used another organism, and not in the table's order.

Column: v1.xml-Table_1-Gene
Genes (5): ABO, BLZF1, F5, NME7, SLC19A2

Column: v1.xml-Table_2-Gene
Genes (6): ABO, ATP1B1, F2, F5, NME7, SLC19A2
